Source: Rummagene, which extracts columns of genes from supplementary tables. Genes are given as human symbols even where the study used another organism, and not in the table's order.

Genes (98): FOSL1 RIGI OAS3 EIF2AK2 HERC6 SAMHD1 EPGN SLC4A11 SOX9 RHOD BST2 DNAJC22 SAA1 STAT1 IFIT5 CISD3 GOLT1A SLC39A8 SYTL2 BTC RBBP8 ERVK3-1 OASL IFITM1 ICAM1 HDIP1 FYB1 OAS1 IFIH1 KRT80 DDX60L CXorf49 HMGA2 SERPINE2 DDX21 SLC20A1 SERPINB2 WNT10B PHLDA2 CARD18 MX1 OR10K1 IFI27 GNG2 SAA2 SERPINB7 HSH2D IFI44 SPINK6 MX2 PARP9 RSAD2 LCN2 DDX60 APTX ASPHD1 NT5E HSPH1 CCL20 S100P NUDT15 PLAC8 OAS2 TIMP2 IFIT3 EREG IFIT2 ISG15 HERC5 IFI44L MYPN DCTPP1 SMIM13 TMT1B RNF133 NCF2 PRPF4 PNP XAF1 IFI6 LYAR WARS1 IFIT1 KLHDC7B INAFM2 NETO2 FGF2 SUMO1 TRMT6 ISG20 PLAUR IL1B FST DNAJC15 SAMD9 ERC2 STK38L EPSTI1
Column: oncotarget-09-25148-s002.docx-0-SYMBOL
Caption: two secreted growth factors not related to the immune system, e.g. FGF2 and EREG (**Supplementary Table 4**)

Genes (98): KAT2B CD36 PPIP5K1 BNIP3L TMT1A RETREG2 RNF185 CASP14 SLC2A1 ADSS1 GOLGA8B CENPF VAV3 GDPD2 MAFB GDPD1 ABRAXAS1 CLEC2B MAP2K6 ANXA8 PCCA SOX2 KRT5 SAMTOR KRT1 LYPD3 BGN CEL FBXL20 COQ4 CRYL1 DSG3 APPL2 ANG LGALS7B ECH1 TMPRSS4 SNX29 RCC1L GJB2 PKP1 MAB21L3 ZNF654 FAM149B1 NDNF PAN2 BRWD3 CELSR2 ALDH3A1 GJB6 OLFML2A ABTB3 ANXA8L1 THBS2 VPS26B PATJ CAPNS2 GSTA4 FHAD1 ENKD1 TCP11L2 CNTRL TRIQK CCL18 EML6 CLCA2 PER2 TMTC4 MAPK10 RAB41 ADGRA3 ANK3 TKT SLC47A2 OSBPL1A PDCD4 VPS28 TTC38 KRT4 MN1 MINK1 PMM1 THEM5 KRT15 PLCH2 NDRG1 LRP1 SH3RF2 PRODH SCN4B PIF1 DSP PGM1 FAT2 DIAPH2 CFAP126 MYPOP PIK3C2B
Column: oncotarget-09-25148-s003.docx-0-SYMBOL
Caption: cisplatin ALDHhighCD44high cells did not identify obvious regulators of cell survival, proliferation, or apoptosis (**Supplementary Table 5**)

Paper: PMC5982758
